Paper: PMC12683708 (part 1 of 2)
Source: Rummagene, which extracts columns of genes from supplementary tables. Genes are given as human symbols even where the study used another organism, and not in the table's order.

Column: MRD-92-e70073-s003.xlsx-ADH_SUS_FC_0_5_adjPvalue_0_01-Gene_name
Genes (512): ABCD3, ABHD18, ACTA2, ACTG2, ADAM12, ADAMTS1, ADAMTS9, ADD2, ADM, AEBP1, AFF3, AGTR1, AK4, ANGPTL4, ANKRD1, ANKRD29, ANKRD37, ANPEP, ANTXR1, APBB2, APOOL, ARHGAP23, ARHGAP24, ARHGAP28, ARHGAP31, ARHGEF17, ARRDC4, ASPN, ATP10A, ATRNL1, AXL, BACE2, BCL6, BDH2, BDKRB2, BEX2, BFSP1, BGN, BHLHE40, BMP2, BNC2, BNIP3, BPIFA1, C1QTNF1, CA13, CALD1, CASK, CAV1, CAVIN1, CAVIN3, CC2D2A, CCDC3, CCDC80, CCDC88A, CCL2, CCL26, CCN3, CCN4, CD44, CD59, CDC42EP3, CDH11, CDH13, CDKN1A, CDKN2A, CDKN2B, CEMIP, CGA, CGNL1, CGREF1, CHD9, CHN1, CHN2, CHRDL1, CHST3, CIART, CLIC5, CNRIP1, CNTNAP1, COL11A1, COL12A1, COL14A1, COL16A1, COL1A1, COL1A2, COL3A1, COL5A1, COL5A2, COL6A1, COL6A2, COL6A3, COL8A1, COPZ2, CPED1, CRABP1, CRISPLD1, CRISPLD2, CSF1, CTNNA2, CTNS, CTSK, CTSV, CXCL3, CYP1B1, CYP26B1, CYP4V2, DCHS1, DCK, DCN, DDAH1, DDIT4, DDIT4L, DDR2, DHRS3, DHX33, DIPK2A, DKK2, DKK3, DLC1, DMRT2, DPP7, DPYSL3, DUSP6, DYRK2, DZIP1, ECM2, EDN1, EEF2K, EFEMP1, EHD2, EID1, ELOVL7, EMILIN1, EMP1, EMP3, EMX2, EN1, ENC1, EPB41L2, EPS8, ERO1A, ESRRG, ETS1, ETV1, EVC, EVI2A, FABP3, FABP4, FAM149A, FAM162A, FAM167A, FAM43A, FAP, FBLN1, FBLN5, FBN1, FBXL7, FEZ1, FGF18, FGF7, FKBP10, FKBP7, FLI1, FLRT2, FLRT3, FLT1, FMOD, FN1, FNDC1, FNIP2, FOSL2, FRMD6, FSIP1, FSTL1, FXYD5, FYB2, FYN, FZD1, GALNT16, GALNT17, GAS1, GASK1B, GDE1, GJA1, GLA, GNG11, GNG2, GORAB, GPATCH4, GPC4, GPNMB, GPR19, GPX8, GREM1, GUCY1B1, GZF1, H2AC6, HAPLN3, HEG1, HERC6, HK2, HNMT, HOXA10, HOXC6, HPGD, HSF5, HSPA12A, HTRA1, HTRA3, ID2, IFI27, IFI44L, IFI6, IFIT1, IFIT5, IFNAR2, IFT38, IGFBP2, IGFBP4, IGFBP5, IGFBP7, IL18R1, IL27RA, INHBA, IRAG1, IRX1, ITGA11, ITGB3, JAG1, JAZF1, JRKL, KATNAL1, KCNE4, KCNJ2, KCNJ5, KCNT2, KCTD12, KLHL7, LAMA3, LAMA4, LCP1, LDHA, LETMD1, LGALS8, LIPG, LOX, LOXL1, LOXL2, LPL, LRP11, LRRC17, LTBP2, LUM, LY96, LZTFL1, MAN1A1, MAP1A, MAP1B, MARCHF11, MARCHF3, MARCKS, MATN3, MBNL1, MBNL2, ME1, MEDAG, MEST, MGP, MGST3, MID1, MMP2, MPDZ, MRC2, MTMR4, MX1, MXI1, MXRA5, MXRA8, MYLK, MYOF, NCALD, NDRG1, NECTIN1, NELL2, NEO1, NEXN, NGF, NIBAN1, NID1, NID2, NLN, NME7, NNT, NOL10, NOTCH2, NOVA1, NPPB, NPR3, NR3C1, NREP, NRN1, NRP1, NRP2, NTN4, NTS, NUAK1, ODC1, OGN, OTULINL, P3H2, PALM2AKAP2, PALM3, PAM, PAPSS2, PARP8, PCDH18, PCOLCE, PCSK1N, PDE3A, PDGFC, PDGFRA, PDGFRB, PDK1, PDZRN3, PEG10, PER2, PGM5, PHLDB2, PKD2, PKIG, PLAC9, PLAGL1, PLAT, PLEKHA2, PLEKHG1, PLOD1, PLOD2, PLTP, PMEPA1, PMP22, PNPLA8, POSTN, PPM1K, PPP1R1C, PPP3CA, PRELP, PREX2, PRICKLE1, PRKAR2B, PRKD1, PROS1, PRR5L, PRRX1, PRSS35, PSMB10, PTGFR, PTN, PTPRS, PYGL, PYY, QPCT, RAI14, RAMP3, RAN, RASGRP1, RASL11B, RAVER2, RB1, RBMS3, RBP4, RCAN2, RCN1, RDH10, RGCC, RGMB, RGS4, RIN2, RNASE4, ROBO1, ROR2, RTL5, RUNX1, RUNX1T1, S100A4, S100G, SACS, SCD5, SCHIP1, SCMH1, SCML1, SCN3A, SDC2, SEMA3C, SEMA3D, SEMA3E, SERPINF1, SERPINH1, SFRP2, SFXN3, SGCD, SGCE, SGTB, SLC16A3, SLC17A9, SLC25A12, SLC27A2, SLC29A3, SLC38A5, SLC39A6, SLC39A8, SLC60A1, SLC6A17, SLIT3, SMAD3, SMAD6, SMIM3, SMOC1, SNAI2, SNAPC1, SOCS1, SOX4, SPARC, SPOCK1, SPON2, SPP1, SRPX, SSPN, SST, ST3GAL2, ST6GAL1, STAMBPL1, STC1, STEAP1, SULF1, SULF2, SUSD2, SYNE1, SYNPO2, SYT4, SYTL2, TAGLN, TANC1, TBC1D4, TBX18, TBXA2R, TCEA3, TCF7L2, TCHH, TCHHL1, TCIM, TFPI2, TGFB1I1, TGFB2, TGFB3, TGFBI, TGFBR2, TGM1, TGM2, THBS1, THBS2, THBS3, THSD1, TIMP3, TLN2, TM4SF1, TMEM119, TMEM132D, TMEM150C, TMEM158, TMEM254, TMEM255A, TMEM26, TMEM263, TMEM35A, TMEM45A, TNC, TNFAIP6, TNS1, TPM1, TPM2, TRPC4, TRPV1, TRUB1, TSC22D1, TSHZ3, TSKU, TSPAN5, TTC32, TTR, TUBA1A, TUBA3E, TWIST1, TWIST2, TXNIP, UCHL1, USP13, VAT1L, VCAN, VEGFC, VIM, VSTM4, VWA2, WDR35, XDH, ZC3HAV1L, ZCCHC24, ZEB1, ZNF25, ZNF292, ZNF395, ZNF469, ZSCAN26

Column: MRD-92-e70073-s003.xlsx-SUS_ADH_FC_2_adjPvalue_0_01-Gene_name
Genes (149): ABLIM3, ACTN4, ACY1, ADIRF, AKT3, ALOX5, ATF3, ATP6V0A4, B2M, BCAS4, BCKDHA, BCL2L11, BLVRB, C1QTNF5, CADM1, CALB1, CALCOCO1, CAMK2N1, CARNS1, CDA, CHP2, CIDEA, CISH, CLDN23, CLDN3, COL5A3, CSGALNACT1, CST6, CYB5R3, CYBA, CYP11A1, CYP1A1, DHX58, DKKL1, DLL1, DNAJB1, DOP1B, EAF1, EFNA1, ENDOU, ENTPD2, EPAS1, EPS8L2, F2RL1, FAM131C, FCHSD2, FHL2, FLOT2, FRAT2, GBP4, GCGR, GDF15, GGT1, GNAZ, GPBAR1, GRB7, GSTM1, GUCA1A, GYPC, H1-10, H2AJ, HBQ1, HOMER2, HOMER3, HS3ST6, HSPA1A, IER3, IL1RN, KLF6, KLHL26, KLK10, KLK7, KRT18, LRP8, LY6G6C, MAPK10, MAPK8IP1, MARCKSL1, MARVELD3, METTL13, MNMIP1, MOV10, NECTIN2, NPTX2, NQO1, OTUB2, PGD, PHGR1, PIM1, PINLYP, PLAU, PLCD1, PNPLA2, PPM1J, PPM1N, PPP1R14A, PPP2R2C, PRKD2, PRSS22, PTGDS, PTPN14, RDH12, REEP1, RIMS4, RNF39, RTN2, RTN4R, RUNDC3A, S100A14, SELENBP1, SELENOP, SEMA4A, SHC1, SLC10A1, SLC16A13, SLC20A1, SLC26A6, SLC29A2, SLC35C1, SLC39A4, SLC44A4, SLC48A1, SLC6A8, SMPD3, SMTNL2, SOX15, SOX17, STMN1, TAGLN2, TEAD2, TMBIM1, TMC8, TMEM101, TMEM37, TMEM45B, TMEM59L, TMEM86A, TNFRSF12A, TP53I13, TRPM4, TSPO, TUB, UBALD1, UBALD2, UBE2QL1, UNCX, WHRN, YPEL3, ZMYND19

Column: MRD-92-e70073-s003.xlsx-ADH_bEF_FC_0_2_AdjPvalue_0_01-Gene_name
Genes (1272): ABCC3, ABHD14A, ABI2, ABL1, ABTB3, ACADSB, ACAP3, ACCS, ACKR3, ACKR4, ACSL5, ACSS3, ACTA2, ACTG2, ACTR3B, ACVR2A, ADAM12, ADAM15, ADAM33, ADAM8, ADAMTS10, ADAMTS14, ADAMTS2, ADAMTS3, ADAMTS4, ADARB1, ADCY3, ADCY7, ADD2, ADGRE5, ADHFE1, ADIRF, ADM, ADRB2, AEBP1, AFAP1, AFF3, AGMO, AHDC1, AHNAK2, AHR, AIF1L, AJAP1, AKAP12, AKAP6, ALCAM, ALPK3, ALX3, AMOTL1, AMPD2, ANGPTL1, ANGPTL2, ANGPTL6, ANKRD1, ANKRD29, ANKS6, ANTXR1, ANTXR2, ANXA13, ANXA5, AOPEP, AP1M1, AP1S2, APBB1, APBB1IP, APRT, AQP1, AR, ARAF, ARHGAP23, ARHGAP24, ARHGAP31, ARHGAP33, ARHGEF10, ARHGEF10L, ARHGEF17, ARHGEF2, ARHGEF25, ARHGEF40, ARHGEF9, ARID5B, ARL3, ARL4A, ARMCX1, ARMCX2, ARMCX4, ARMH4, ARSJ, ASNS, ASPHD2, ASPN, ATOH8, ATP10A, ATP6V0E2, ATP8B4, AURKC, AUTS2, AVIL, AXL, B4GALT2, B4GALT7, B9D2, BACE1, BAHCC1, BBS9, BCAT2, BCHE, BCL11B, BCL2, BCL6, BCL9, BDH1, BDNF, BEAN1, BEND6, BEND7, BEX2, BEX3, BGN, BICC1, BMP1, BMPR1B, BNC2, BNIP2, BOC, BPGM, BTBD19, C1QTNF2, C1QTNF3, C1QTNF7, C1R, C1S, CA13, CABP7, CACHD1, CACNA1A, CACNA1C, CACNA1G, CACNA2D1, CADPS, CALCB, CALD1, CALHM2, CALHM5, CALU, CALY, CAMK2D, CAPN2, CARD11, CARD19, CASP4, CAV1, CAVIN1, CAVIN3, CBFA2T3, CBLB, CBR3, CBX7, CC2D2A, CCDC149, CCDC184, CCDC80, CCDC88A, CCDC92, CCDC9B, CCL2, CCN2, CCN4, CCN5, CCND1, CCND2, CCNO, CCPG1, CD1D, CD200, CD200R1L, CD207, CD248, CD274, CD276, CD302, CD44, CD47, CD58, CD59, CD99, CD99L2, CDC25B, CDC42EP3, CDC42EP4, CDC42EP5, CDH10, CDH11, CDH13, CDH2, CDH8, CDKL4, CDKN2A, CDON, CELF2, CEMIP, CENPB, CEP41, CEP85L, CERCAM, CERK, CFB, CGREF1, CHAC1, CHD3, CHN1, CHPF2, CHRDL1, CHST10, CHST2, CHST3, CHSY1, CILK1, CITED4, CKAP4, CLCF1, CLDN15, CLEC11A, CLIC2, CLIC5, CLIP3, CLMP, CMAS, CMTM3, CNKSR2, CNN1, CNRIP1, CNTLN, COL11A1, COL12A1, COL14A1, COL15A1, COL16A1, COL18A1, COL1A1, COL1A2, COL27A1, COL3A1, COL4A1, COL5A1, COL5A2, COL5A3, COL6A1, COL6A2, COL6A3, COL8A2, COLEC12, COLGALT1, COPZ2, COX7A1, CPEB1, CPED1, CPLANE1, CPNE2, CPT1A, CPZ, CRABP1, CRABP2, CREB3L1, CRIM1, CROT, CRYAB, CRYBA4, CRYBB1, CRYBG1, CSF1, CSMD2, CSRP1, CTHRC1, CTSK, CTTNBP2, CUBN, CUEDC1, CUL7, CUX1, CXCL11, CXCL12, CXCL3, CXCL9, CXCR4, CYBRD1, CYP26B1, CYP2B6, CYP2R1, CYP4V2, DAAM2, DAGLA, DCHS1, DCN, DDAH1, DDAH2, DDR2, DENND2B, DGKB, DHRS4, DHRS7, DIP2C, DISP1, DIXDC1, DKK2, DLC1, DLG2, DLG4, DLX1, DLX2, DMRT2, DNAJC12, DNM1, DOCK10, DOK5, DPP7, DPT, DPY19L1, DPYSL2, DPYSL3, DPYSL4, DSE, DSEL, DTWD1, DTX3, DTX3L, DUSP18, DUSP5, DYNC2I1, DZIP1, DZIP1L, EBF1, EBF3, ECE2, ECH1, ECHDC3, ECM2, EDIL3, EDNRA, EEPD1, EFEMP1, EFEMP2, EGR1, EHBP1L1, EHD2, EHD3, EIF4G3, ELK3, ELN, ELOVL4, ELOVL7, EMILIN1, EMILIN2, EMP1, EMP2, EMP3, EMX2, EN1, ENDOD1, ENO2, ENPP2, EPB41L2, EPHA4, EPHB3, EPS8, ERCC1, ERG, ESM1, ETS1, ETV1, ETV5, EVC, EVC2, EVI2A, EYA4, F13A1, FABP3, FAIM2, FAM110B, FAM13C, FAM171A1, FAM174B, FAM217B, FAP, FAT4, FAXC, FBLN1, FBLN5, FBN1, FBN2, FBXL14, FBXL16, FBXL7, FBXL8, FBXO32, FBXW8, FCGR1A, FCGRT, FCMR, FEZ1, FGD1, FGF10, FGF18, FGF19, FGF7, FGFR1, FGL1, FHDC1, FIBIN, FKBP10, FKBP14, FKBP7, FKBP9, FLI1, FLNA, FLRT2, FLRT3, FLT1, FLT3LG, FMNL3, FMOD, FN1, FNDC1, FNDC4, FOSL1, FOXF1, FOXO1, FOXP1, FOXP2, FRMD4A, FRMD6, FSIP1, FST, FSTL1, FXYD5, FXYD6, FYN, FZD1, FZD2, GAA, GABRE, GAL3ST4, GALC, GALNT16, GAS1, GDNF, GEM, GFPT2, GFRA4, GHR, GIMAP8, GJA1, GLB1L, GLCCI1, GLDC, GLI1, GLI2, GLI3, GLIS2, GLT8D2, GNA14, GNAT1, GNB3, GNB5, GNG11, GNG2, GOLIM4, GPC3, GPC4, GPCPD1, GPNMB, GPR156, GPR173, GPR176, GPR65, GPR68, GPR75, GPSM1, GPX7, GPX8, GRAMD1B, GRAMD2A, GREM1, GRK3, GRP, GSC2, GSN, GSTZ1, GUCY1B1, GYPC, HAND2, HAPLN3, HAUS3, HAUS7, HDAC4, HECA, HEG1, HFE, HGF, HHIPL1, HIC1, HIVEP3, HLCS, HMCN1, HNMT, HOMER3, HOXA10, HOXA11, HOXA5, HOXA6, HOXA7, HOXA9, HOXB5, HOXB6, HOXC10, HOXC11, HOXC5, HOXC6, HOXC8, HOXC9, HOXD10, HPGD, HRCT1, HS3ST2, HS3ST3A1, HS3ST3B1, HSD11B1, HSPA12A, HSPA12B, HSPB2, HSPB6, HSPB7, HTR1B, HTRA1, HTRA3, ICA1, ID1, ID3, ID4, IDUA, IER5L, IFIT1, IFIT3, IFNAR2, IFNGR2, IFT122, IFT56, IFT80, IGF1R, IGF2, IGF2BP2, IGFBP2, IGFBP4, IGFBP5, IGFBP6, IGSF8, IL15RA, IL18R1, IL27RA, IL4R, IL7, INHBA, INHBB, INKA1, INSC, INSL6, IQCE, IQSEC2, IRAG1, IRAK3, IRF1, IRX1, IRX5, ITGA1, ITGA11, ITGA8, ITGA9, ITGAE, ITGB3, ITGB5, ITGB8, JADE2, JAK2, JAKMIP2, JAM2, JAM3, JAZF1, JCAD, JOSD2, KANK2, KAZALD1, KCNAB1, KCNE4, KCNJ2, KCNJ5, KCNK12, KCNK6, KCNT2, KCTD17, KHDRBS2, KIAA0040, KIAA0408, KIAA1191, KITLG, KLF2, KLF4, KLHDC1, KLHL13, L1CAM, LAMA3, LAMA4, LAPTM4B, LARGE1, LARP6, LDLR, LFNG, LGALS8, LGR4, LIMD2, LIMS2, LIN7A, LIPG, LMCD1, LMF1, LMNA, LMOD1, LOX, LOXL1, LOXL2, LRCH2, LRFN4, LRIG3, LRP1, LRP3, LRRC27, LRRC34, LRRC49, LRRC55, LRRC8C, LRRN3, LRRN4CL, LSAMP, LTBP2, LTBP3, LTBP4, LTBR, LUM, LURAP1L, LVRN, LY96, LZTFL1, LZTS2, MAGED2, MAGEH1, MAMSTR, MAN1A1, MAN1C1, MAP1A, MAP1B, MAP1LC3A, MAP1LC3B, MAP3K7CL, MAP7D1, MAP7D3, MAPRE2, MAPRE3, MARCHF3, MARCHF8, MARVELD1, MASP1, MATCAP2, MATN2, MBD2, MBD5, MBLAC2, MBNL1, MBNL2, MBOAT1, MCC, MCUB, ME1, ME3, MECOM, MEDAG, MEIS1, MEIS2, MEOX1, MEST, MFAP2, MFAP5, MFGE8, MFHAS1, MFSD2A, MGST3, MICAL2, MID1, MINDY4, MITF, MKX, MLLT6, MMD, MME, MMP14, MMP16, MMP19, MMP2, MMP28, MPDZ, MRC2, MREG, MRGPRF, MSC, MSI2, MSRB3, MTCL1, MTMR9, MXRA8, MZF1, NALF1, NAP1L5, NAV1, NAV3, NBEA, NCAM1, NCKAP5L, NCOA7, NDE1, NDP, NEDD9, NEK6, NELL2, NENF, NEO1, NES, NEURL1B, NEXN, NFATC2, NFATC4, NFIA, NFIB, NFIC, NFIX, NGF, NIBAN1, NIBAN2, NIBAN3, NID1, NID2, NINJ1, NIPAL4, NIPSNAP2, NKAIN1, NKAPL, NLN, NMI, NNAT, NNT, NOG, NOTCH1, NOVA1, NPEPL1, NPHP3, NPR3, NR2F1, NR2F2, NR3C1, NR4A1, NR4A2, NR4A3, NREP, NRP1, NRP2, NT5M, NTN1, NTN4, NTNG2, NTS, NUAK1, NUMBL, NXPH2, NXPH3, ODAD2, OGN, OLFML1, OLFML2A, OLFML2B, OLFML3, OLR1, OMD, ORAI2, ORAI3, OSCAR, OSCP1, OSR1, OSR2, OXCT1, P2RX7, P3H1, P3H4, P4HA3, PABPC5, PALM2AKAP2, PALM3, PAPPA, PAPSS2, PARP3, PARP8, PARP9, PARVA, PAX3, PAX6, PBX3, PCDH18, PCDH7, PCDH9, PCDHGC3, PCGF5, PCK2, PCOLCE, PCSK6, PCYOX1, PDCD4, PDE3A, PDE4A, PDE4B, PDE7B, PDGFC, PDGFD, PDGFRA, PDGFRB, PDGFRL, PDLIM2, PDZD2, PDZRN3, PEAR1, PEG10, PELI2, PGGHG, PHETA2, PHF2, PHLDA1, PHLDB1, PHLDB2, PHYHD1, PI15, PIANP, PID1, PIMREG, PIP4P2, PITPNM2, PITPNM3, PKD2, PKIG, PKNOX2, PLAC9, PLAGL1, PLAT, PLAUR, PLEK2, PLEKHG1, PLEKHG4, PLEKHH2, PLEKHO1, PLK3, PLOD1, PLS3, PLXDC2, PLXNA3, PMP22, PNKD, PODNL1, POFUT3, POFUT4, POGLUT3, PON2, POSTN, PPARA, PPIC, PPM1K, PPM1N, PPP1R3C, PPP1R42, PPP3CA, PRAF2, PRDM1, PRDM5, PRDM8, PRELP, PREX1, PREX2, PRICKLE1, PRKACB, PRKAR2B, PRKD1, PRKD3, PRKRA, PROS1, PRR16, PRRG1, PRRT2, PRRX1, PRRX2, PRSS35, PSME1, PTGDR, PTGER4, PTGFR, PTGFRN, PTGIS, PTGR3, PTGS1, PTN, PTP4A3, PTPN12, PTPRD, PTPRE, PTPRR, PTPRS, PTX3, PYCR1, PYGL, QPCT, RAB2B, RAB31, RAB38, RAI14, RAMP2, RARRES2, RASSF2, RASSF4, RBFOX2, RBM43, RBMS3, RBP4, RCAN2, RCBTB2, RCN1, RCN3, RECK, REPS2, RFLNA, RFLNB, RGCC, RGL1, RGMB, RGS17, RGS3, RGS4, RGS7, RHOBTB1, RHOJ, RHOQ, RILPL2, RIMS1, RIN2, RIPK3, RND3, RNF125, RNF144A, RNF150, RNF169, RNF34, ROM1, ROR1, ROR2, RPS6KA2, RRAS, RSPO2, RTP4, RUNX1, RUNX1T1, RUNX2, RUNX3, RUSC2, S100A11, S100A4, S1PR2, S1PR3, SACS, SAMD11, SAMD9, SARM1, SAT2, SCARA3, SCARF2, SCD5, SCFD2, SCG5, SCHIP1, SCMH1, SCML1, SCN9A, SCRN1, SDC3, SEC22B, SEC23A, SEC24D, SELENON, SELENOV, SEMA3A, SEMA3C, SEMA3D, SEMA3E, SEPTIN6, SEPTIN9, SERINC3, SERPINE2, SERPINF1, SERPINH1, SERTAD4, SFRP2, SFRP4, SFXN3, SGCB, SGCD, SGCE, SGSM2, SGTB, SH2D3C, SH2D5, SH3BGR, SH3D19, SH3PXD2B, SHOX2, SIGLEC10, SIRPA, SIX1, SIX2, SLAMF9, SLC17A9, SLC18B1, SLC1A3, SLC1A4, SLC1A5, SLC22A15, SLC22A17, SLC2A10, SLC2A6, SLC38A5, SLC39A13, SLC39A6, SLC4A3, SLC4A4, SLC4A7, SLC6A17, SLC6A2, SLC6A9, SLC7A1, SLC7A2, SLC7A5, SLC8A1, SLC9A9, SLIT3, SMAD3, SMAD6, SMAD9, SMARCA2, SMARCD3, SMIM41, SMO, SMOC1, SMOC2, SMPD1, SNAI2, SNCAIP, SNPH, SOCS5, SORBS3, SORCS2, SORT1, SOX11, SOX12, SOX5, SOX9, SP110, SP9, SPAG8, SPARC, SPATA20, SPATS2L, SPHK1, SPIN4, SPOCK1, SPON2, SPOP, SPP1, SPRY2, SQOR, SRPX, SRPX2, SSBP2, SSBP4, SSPN, SST, ST3GAL1, ST3GAL2, ST3GAL5, ST7, STAC, STAMBPL1, STARD13, STARD3NL, STAT1, STAT3, STAT5A, STAT5B, STAT6, STEAP1, STEAP2, STING1, STK38, STX10, STX2, SULF1, SULT1A1, SYDE1, SYNC, SYNE1, SYNGR3, SYNPO, SYNPO2, SYT11, SYT4, SYTL2, TAGLN, TAMALIN, TAPBP, TBKBP1, TBX15, TBX18, TBX20, TBX5, TBXA2R, TCEAL9, TCFL5, TCIM, TCP11L2, TENM4, TENT5A, TFPI2, TFR2, TGFB1, TGFB1I1, TGFB2, TGFB3, THBS1, THBS2, THBS3, THRA, THSD1, THY1, TICAM2, TIMP2, TIMP3, TINAGL1, TIPE1, TIPE3, TIRAP, TLCD5, TLE2, TLE5, TLR3, TMCC1, TMEFF2, TMEM119, TMEM132C, TMEM132D, TMEM150C, TMEM158, TMEM17, TMEM176A, TMEM178A, TMEM185B, TMEM200B, TMEM202, TMEM204, TMEM26, TMEM263, TMEM37, TMEM44, TMEM47, TNC, TNFAIP6, TNFRSF1A, TNFRSF6B, TNFSF18, TOX, TPM1, TPM2, TPST1, TRAF5, TRIB2, TRIM16, TRIM3, TRIM34, TRIM38, TRIM45, TRIM47, TRPC4, TSHZ3, TSKU, TSPAN11, TSPAN3, TSPAN5, TSPO, TTC28, TTC3, TTC8, TTLL7, TUBA1A, TUBB3, TUBB6, TWIST1, TWIST2, UBA7, UCHL1, UCK2, UGGT2, UHRF2, UNC5C, UPP1, USP13, VAMP5, VASN, VAT1L, VCAN, VDR, VEGFC, VGF, VGLL3, VIM, VKORC1, VLDLR, VSTM4, WNT2, WNT5A, WNT9A, XDH, XG, YBX3, ZBED8, ZBTB20, ZBTB38, ZBTB47, ZCCHC24, ZDHHC2, ZEB1, ZEB2, ZFHX4, ZHX1, ZHX2, ZKSCAN2, ZNF133, ZNF25, ZNF397, ZNF398, ZNF41, ZNF428, ZNF462, ZNF469, ZNF470, ZNF484, ZNF580, ZNF629, ZNF652, ZNF667, ZNF672, ZNF70, ZNF71, ZNF713, ZNF8, ZPBP

Column: MRD-92-e70073-s003.xlsx-bEF_ADH_FC_5_AdjPvalue_0_01-Gene_name
Genes (1137): A4GALT, ABCA3, ABCC2, ABCC5, ABCG5, ABHD6, ABTB2, ACP3, ACP5, ACSL3, ACSL6, ACSS1, ACTN4, ACVR2B, ADA, ADAM28, ADAM9, ADAP2, ADCYAP1, ADGRA1, ADGRF5, ADGRG1, ADGRG2, ADGRL3, ADM2, ADORA2A, ADRA2C, ADRB3, AFAP1L2, AFDN, AGRN, AICDA, AIF1, AIFM3, AKAP7, AKR1B1, AKR1D1, ALAD, ALAS2, ALDH1A2, ALDH1A3, ALS2CL, AMDHD1, AMN, AMOT, AMPD3, ANK3, ANKRD37, ANO3, ANO9, ANXA8L1, AP1M2, AP1S3, AP3M2, AQP11, AQP3, ARG2, ARHGAP26, ARHGAP45, ARHGAP8, ARHGDIB, ARHGEF16, ARHGEF28, ARHGEF37, ARHGEF4, ARID3A, ARL13A, ARL14EPL, ARL5B, ARRB1, ARVCF, AS3MT, ASAP1, ASAP2, ASCL2, ASRGL1, ATF7IP2, ATP10B, ATP13A5, ATP1B3, ATP2C2, ATP6V0A4, ATP6V0D2, ATP6V1C2, ATP6V1G3, ATP8A1, ATP9A, AXIN2, B3GALT5, B3GAT1, B3GNT2, B3GNT3, B3GNT4, B3GNT6, B3GNT7, B4GALNT2, B4GALNT3, B4GALNT4, B4GALT3, B4GALT5, BAG2, BAIAP2, BAIAP2L1, BAMBI, BARD1, BASP1, BBOX1, BCAM, BCAS1, BCL2L14, BCL7A, BEND3, BEST2, BEX2, BEX5, BFSP1, BHLHE23, BICDL1, BICDL2, BIN2, BLNK, BNIP3, BNIPL, BOK, BRI3BP, BSPRY, BTBD1, BTBD3, C3, CA10, CA8, CA9, CADM3, CALB1, CALML5, CAMKV, CAMSAP3, CAMTA1, CAPN5, CAPN6, CARD10, CARD14, CARMIL1, CARNS1, CASP6, CAVIN4, CBLC, CCDC152, CCDC18, CCDC180, CCDC68, CCDC77, CCDC9, CCL17, CCL26, CCR4, CCSER1, CD14, CD19, CD24, CD2AP, CD38, CD48, CD8A, CDA, CDC42SE2, CDH1, CDK7, CDS1, CDX2, CDX4, CEACAM19, CECR2, CELSR1, CENPI, CERS3, CERS4, CES4A, CFAP206, CFD, CFI, CGA, CGN, CGNL1, CHAT, CHD7, CHL1, CHML, CHST15, CIDEA, CIST1, CKB, CKMT1A, CLCN3, CLDN1, CLDN23, CLDN3, CLDN4, CLDN6, CLDN7, CLDN8, CLSTN2, CMTM4, CMTM8, CNDP1, CNDP2, CNKSR1, CNOT1, CNPY1, CNR2, COA7, COL17A1, COL23A1, COL4A5, COL6A6, COMT, CORO6, CORO7, COTL1, CPEB3, CPQ, CRACDL, CRB3, CRIPTO, CRISP2, CRISPLD1, CRYBG2, CSAD, CSRP2, CTNS, CTSL, CXADR, CYB561, CYFIP2, CYP11A1, CYP19A1, CYP26A1, CYP2S1, CYP3A5, CYP4F2, CYRIA, DACT2, DAPK1, DAPK2, DAPP1, DDR1, DEGS2, DENND2D, DEPDC7, DGKD, DHRS9, DIPK1B, DIPK2A, DLK1, DLL3, DLX3, DLX4, DLX5, DLX6, DMBX1, DMRTA2, DMRTB1, DMXL2, DNA2, DNAAF11, DNAJB8, DNAJC22, DNAJC6, DNASE1L3, DNMT3A, DNMT3B, DOCK11, DOCK2, DOCK5, DOCK8, DPEP1, DPP4, DPPA2, DPPA4, DSC1, DSC2, DSCAML1, DSG2, DSG3, DSP, DUSP8, DYRK3, ECI2, EDEM1, EFNA4, EFNB2, EFR3B, EHF, ELF3, ELF5, ELMO3, ELOVL2, ELOVL6, ENDOU, ENPEP, ENPP3, ENPP5, ENPP6, ENTPD1, ENTPD2, ENTREP1, EPB41L5, EPCAM, EPHA1, EPHB6, EPHX2, EPOP, EPPIN, EPPK1, EPS8L1, ERBB3, ERICH4, ESAM, ESPN, ESRP1, ESRP2, ESRRB, ESRRG, ESYT3, EVPL, EXOC3L4, EZR, F11R, F2, F2R, F2RL1, F3, FA2H, FADS1, FADS6, FAIM, FAM124A, FAM167A, FAM169A, FAM181B, FAM184A, FAM221A, FAM234A, FAM234B, FAM81A, FASN, FBLN7, FCGR2B, FCHSD2, FDXR, FGD3, FGF23, FGFR3, FGG, FHIP1A, FICD, FLT3, FLVCR2, FNIP2, FOLR1, FOXA1, FOXA3, FOXF2, FOXG1, FOXI3, FOXL2, FOXQ1, FOXRED2, FRK, FRRS1, FURIN, FUT2, FUT6, FXYD4, FYB1, FYB2, FZD10, FZD5, FZD7, GAL3ST2, GALNT10, GALNT12, GALNT15, GALNT17, GALNT3, GALNT7, GALR2, GATA2, GATA3, GATA6, GBGT1, GBP4, GCA, GCGR, GCH1, GCNT1, GCNT2, GCNT3, GDA, GDPD2, GET4, GGCT, GGT1, GGTA1, GIPC2, GJB2, GLIPR1, GLRX, GLT1D1, GM2A, GMPR, GNA15, GNAS, GNAZ, GNPDA1, GOT1L1, GPAT3, GPD1L, GPD2, GPR137C, GPR157, GPR19, GPR27, GPR34, GPRC5C, GPX1, GRAMD1C, GRAP, GRB7, GREB1, GREB1L, GRHL1, GRHL2, GRHL3, GRTP1, GSDMC, GSTA3, GTF2A1L, GTSF1, GXYLT2, H2AC6, H2BC12, H6PD, HAAO, HBEGF, HES6, HEYL, HIC2, HKDC1, HMGA1, HOOK1, HOOK2, HPSE, HSD17B11, HSD3B1, HSF5, IFI27, IFNLR1, IGF2BP1, IGFL1, IGSF3, IGSF5, IL17REL, IL1RN, IL20RB, IL4I1, IL6R, ILDR1, INAVA, INPP5A, INPP5D, IPCEF1, IQGAP2, IRF6, IRF8, IRX4, ITGAL, ITGB2, ITGB6, ITGB7, ITPK1, ITPR3, ITPRID2, JAG2, JPH4, JUP, KCNA7, KCNB2, KCNH2, KCNK5, KCNK7, KCNN2, KCNT1, KDF1, KEL, KHDRBS3, KHSRP, KIF13B, KIF21A, KIF26A, KIF5C, KLF15, KLF5, KLHDC8A, KLHL23, KLHL40, KLK10, KLK5, KLK6, KLK7, KMT5C, KRT14, KRT15, KRT18, KRT19, KRT5, KRT8, KRTCAP3, KSR1, KYAT1, LAD1, LARGE2, LCK, LCP1, LGALS3, LGALS9, LHFPL1, LHX2, LIMK1, LIMK2, LIN28A, LIN28B, LIN9, LIPH, LITAF, LIX1, LLGL2, LMNTD2, LMO1, LPAR2, LRATD1, LRBA, LRP2, LRRC1, LRRC14B, LRRC2, LRRC66, LRRC8D, LSR, LTF, LY6E, LY6K, LY75, LYN, LYPD3, LYPD5, LYPD6, M1AP, MAB21L3, MACROH2A2, MAD2L2, MAFA, MAL2, MAOB, MAP3K1, MAP3K11, MAP3K9, MAP4K1, MAP7, MAPK4, MAPK8IP1, MAPK8IP2, MARVELD2, MARVELD3, MATK, MATN3, MBNL3, MCF2L, MCOLN2, MCTP2, MERTK, METTL13, METTL27, MFAP3L, MFSD6, MFSD6L, MGAT4A, MGAT5B, MGLL, MICALL2, MINAR1, MKRN3, MLH1, MLXIPL, MMP15, MNMIP1, MNX1, MOGAT1, MOGAT3, MORN3, MPP1, MPP2, MPPE1, MPZL2, MPZL3, MRGPRX2, MS4A8, MSH5, MSH6, MT1E, MTARC1, MTARC2, MTUS2, MUC1, MUC13, MX2, MYCN, MYO1D, MYO5B, MYOM1, MYZAP, NAA11, NAAA, NAALAD2, NAPEPLD, NAPSA, NCEH1, NDFIP2, NDRG2, NECTIN2, NET1, NFE2, NGEF, NGFR, NHSL3, NINJ2, NIPAL1, NKX1-2, NKX3-1, NKX6-2, NLRP12, NME5, NOD1, NOS2, NOXA1, NPBWR1, NPL, NPPB, NPR1, NPTX2, NR3C2, NR6A1, NRTN, NRXN2, NT5DC1, NT5DC3, NTF4, NTN5, NTSR1, NUDT10, NUP210, NXNL2, OCLN, ODC1, ORC1, OSGIN1, OSGIN2, OTOP1, OVOL1, OVOL2, P2RX3, P2RY2, PADI2, PAGE4, PANX2, PARD6B, PATJ, PCDH1, PCDHAC2, PCED1B, PDE1B, PDGFA, PDGFB, PDPN, PDX1, PDXK, PEG3, PELP1, PERP, PGAM2, PGAP1, PHGR1, PHLDA2, PHOSPHO1, PIF1, PIGZ, PIK3CB, PIM2, PINLYP, PIP4K2A, PIP5K1B, PIP5K1C, PKD2L1, PKIA, PKIB, PKP1, PKP2, PLA2G15, PLA2G7, PLAAT1, PLAU, PLBD1, PLCD3, PLCL2, PLCXD1, PLEKHA7, PLEKHH1, PLIN3, PLPP4, PLS1, PM20D1, PM20D2, POF1B, POLE2, POU3F3, PPIF, PPIL6, PPM1H, PPM1J, PPM1L, PPP1R14D, PPP1R1A, PPP1R1C, PPP2R2C, PRKAR1B, PRKCG, PRKCH, PRKCZ, PRKG1, PRODH, PROM1, PROM2, PROSER2, PRPH, PRPS2, PRRG4, PRSS22, PRSS8, PRXL2A, PSD4, PTDSS2, PTGR1, PTGS2, PTPN3, PTPN4, PTPN5, PTPRH, PTPRJ, PTPRK, PUDP, PYGM, PYY, QTRT1, RAB11FIP1, RAB11FIP4, RAB15, RAB17, RAB25, RAB33A, RAB37, RAB39A, RAC2, RADX, RAET1G, RALGAPA2, RAMP3, RAPGEF5, RARRES1, RASEF, RASGEF1A, RASGRP1, RASGRP2, RASGRP4, RASL11A, RASSF6, RASSF7, RASSF9, RAVER2, RAX, RBBP8NL, RBM24, RBM47, RDH11, RDH12, RECQL4, REEP1, REG3G, REL, RESF1, RGS14, RHBG, RHEBL1, RHOV, RHPN2, RIMKLA, RIMS4, RIN3, RIPK4, RIPPLY2, RNASE1, RNASE6, RNF128, RNF141, RNF186, RNF212B, RNF43, RNPEP, RORA, RPP25, RPS6KA1, RTKN2, RTN1, RTN4R, RTN4RL2, S100A1, S100A14, S100A16, S100G, SACK1B, SACK1C, SACK1D, SACK1F, SACK1G, SACK1H, SALL4, SAMD12, SAMD8, SBK1, SBSPON, SCARA5, SCIN, SCML4, SCN1B, SCNN1A, SCUBE3, SEC14L4, SEC14L6, SELENOI, SELENOP, SELPLG, SEMA4A, SEMA4B, SEMA4D, SERAC1, SERINC2, SERPINB5, SERPINB9, SFN, SFT2D1, SFXN5, SH2D4A, SH3BGRL2, SH3RF2, SH3TC1, SH3YL1, SHANK2, SHE, SHISA2, SHROOM1, SHROOM2, SHROOM3, SIGIRR, SINHCAF, SLAIN1, SLC10A1, SLC11A2, SLC12A8, SLC13A4, SLC15A1, SLC16A1, SLC16A13, SLC16A14, SLC16A2, SLC16A3, SLC16A6, SLC16A7, SLC16A9, SLC19A3, SLC1A1, SLC22A23, SLC23A1, SLC24A4, SLC25A33, SLC26A4, SLC27A2, SLC27A3, SLC27A6, SLC29A4, SLC2A1, SLC2A3, SLC30A1, SLC30A2, SLC34A2, SLC35A3, SLC35C1, SLC35F1, SLC35G1, SLC36A2, SLC37A1, SLC38A11, SLC38A6, SLC38A9, SLC39A2, SLC39A4, SLC39A8, SLC40A1, SLC43A2, SLC44A4, SLC52A3, SLC5A5, SLC60A1, SLC66A1, SLC6A1, SLC6A11, SLC6A19, SLC6A20, SLC6A3, SLC6A6, SLC7A4, SLC7A8, SLC9A2, SLC9A3, SLC9C1, SLCO2B1, SLCO4C1, SLF1, SLITRK5, SMAGP, SMCO4, SMG8, SMPDL3A, SNAP91, SNTB1, SNX10, SNX8, SOAT1, SORBS1, SORD, SOWAHA, SOWAHB, SOX13, SOX15, SOX18, SOX7, SP6, SP8, SPDYC, SPINT1, SPINT2, SPNS1, SPOCD1, SPSB4, SPTLC3, SRARP, SRD5A1, SRSF12, ST14, ST6GAL1, ST6GALNAC1, ST6GALNAC2, ST8SIA6, STAR, STARD10, STC1, STK26, STN1, STON2, STPG1, STRIP2, STX1A, STX3, STYK1, SULT1E1, SULT4A1, SUSD2, SUSD4, SYBU, SYCN, SYCP2L, SYCP3, SYNE4, SYNGR1, SYNJ2, TACR1, TACSTD2, TAFA5, TAP1, TAT, TBC1D30, TBX1, TBX3, TCAF2, TCHH, TCHHL1, TDRKH, TDRP, TERT, TET1, TFAP2A, TFAP2C, TFAP2E, TFCP2L1, TFDP2, TFPI, TGM1, TGM2, THEM4, THEM6, TIMELESS, TJP2, TLCD1, TLN2, TLR7, TM4SF5, TMCC3, TMEM102, TMEM116, TMEM125, TMEM139, TMEM144, TMEM163, TMEM170B, TMEM171, TMEM182, TMEM184A, TMEM229B, TMEM236, TMEM245, TMEM40, TMEM45B, TMEM62, TMEM63A, TMEM79, TMEM86A, TMEM87B, TMEM92, TMPRSS2, TMPRSS4, TNFRSF1B, TNFRSF21, TNK1, TNNI3, TONSL, TOPAZ1, TP63, TP73, TPD52, TPD52L1, TPH2, TPPP, TRHDE, TRIM10, TRIM15, TRIM5, TRIM50, TRIM6, TRIM63, TRIM7, TRIM71, TRIML2, TRPM1, TRPV1, TRPV5, TSGA10, TSPAN1, TSPAN12, TSPAN14, TSPAN33, TST, TSTD1, TTC22, TTC24, TTPA, TUBA1C, TUBA3E, TUBA4A, TXNDC16, TYRO3, UBAP1L, UBASH3B, UBD, UGCG, UGT1A6, UHMK1, UNC13D, UPK1A, UPK2, UPK3B, URAD, USP30, USP43, VAV1, VAV3, VPS35L, VSTM5, VWA2, VWA7, WASF1, WDR59, WHRN, WLS, WNK4, WNT10A, WNT3A, WNT4, WNT6, WNT7A, WNT7B, XKRX, XPNPEP2, YDJC, ZAP70, ZBTB10, ZBTB42, ZBTB8B, ZC3H12D, ZFP42, ZMYM1, ZNF215, ZNF280B, ZNF614, ZNRF1, ZP3, ZSCAN25, ZWINT, ZYG11A, ZYG11B
